Source: Rummagene, which extracts columns of genes from supplementary tables. Genes are given as human symbols even where the study used another organism, and not in the table's order.

Genes (5): GK, SP1, SP3, TF, TP53
Column: 1752-0509-6-S1-S2.nxml--16w_20w
Caption: in GK, but not in WKY. As a result, we found a total of **2**  TFs identified by network screening in terms of coverageGKTFSP1SP3TP53EGR1NRF1TCFAP2A

Genes (7): EGR1, GK, NRF1, SP1, SP3, TF, TP53
Column: 1752-0509-6-S1-S2.nxml--Unnamed_4
Caption: in GK, but not in WKY. As a result, we found a total of **2**  TFs identified by network screening in terms of coverageGKTFSP1SP3TP53EGR1NRF1TCFAP2A

Paper: PMC3403593
